Paper: PMC7794298
Gene lists read by software from the paper's tables and supplementary files (Rummagene). Names were converted to human gene symbols, whatever the organism studied; row order is not kept.

Column: 41467_2020_20211_MOESM5_ESM.txt--HGNC_ID
Caption: Supplementary Data 3
Genes (14): BTNL2, HLA-B, HLA-C, HLA-DPA1, HLA-DQA1, HLA-DQA2, HLA-DQB1, HLA-DQB2, HLA-DQB3, HLA-DRB1, HLA-DRB3, HLA-DRB5, PRIM2, PSORS1C1

Column: 41467_2020_20211_MOESM4_ESM.txt--HGNC_ID
Caption: Supplementary Data 2
Genes (15): BTNL2, HLA-B, HLA-C, HLA-DPA1, HLA-DPB1, HLA-DQA1, HLA-DQA2, HLA-DQB1, HLA-DQB2, HLA-DQB3, HLA-DRB1, HLA-DRB3, HLA-DRB5, PRIM2, PSORS1C1
